Paper: PMC3612528
Gene lists read by software from the paper's tables and supplementary files (Rummagene). Names were converted to human gene symbols, whatever the organism studied; row order is not kept.

Column: NIHMS441326-supplement-1.pdf-8-MINK1
Caption: common atrial chamber and future pulmonary vein are in the process of establishing connection (**Supplementary Fig. S1**)
Genes (37): TGFB2, TCEA1, KMT2E, RB1, TGFB1, TIPARP, STAT5A, PRKDC, SH2B3, RPA1, KAT6A, PBX1, RPS6, PATZ1, PLCG2, NCOA6, SFXN1, SP3, WWP1, NCOR1, ZBTB16, TIRAP, TRAF6, TACC3, PTPN22, MYH9, OSTM1, TPD52, MITF, PML, XRCC5, MYO1E, PPP3CB, PICALM, SLC11A2, VEGFA, TIMP1
